Paper: PMC11900993
Gene lists read by software from the paper's tables and supplementary files (Rummagene). Names were converted to human gene symbols, whatever the organism studied; row order is not kept.

Column: ijms-26-02331.nxml-Table_1-Protein_Symbol
Genes (5): AKT1, CYFIP2, S100B, SLC1A2, SLC1A3
